Source: Rummagene, which extracts columns of genes from supplementary tables. Genes are given as human symbols even where the study used another organism, and not in the table's order.

Genes (409): YTHDC2, PRDX3, KLF6, RASD2, TSPAN12, MATR3, CTSB, XKR5, FLT4, TOPBP1, TLL1, CLN8, STOM, ASIC2, PPP1CB, GPT2, WDR47, CMA1, KRTAP2-4, GNAQ, SCNN1D, ZNF202, SMPDL3A, PTPN3, ASCL4, UBE2F, GOSR1, FBH1, KIF1B, SHMT1, TARS3, VDAC3, PRUNE2, RPL32, SLC5A1, POLQ, EPC1, SLC4A7, NUTM2F, CD5L, GDF6, CYP8B1, ZNF207, SNAI2, SGO1, SHISA2, BFSP1, FZD8, HIVEP3, P2RX1, SLC4A5, NREP, SEC24A, CEP120, GNB2, PLEKHB2, DNAJB11, SPINK6, SCN4A, CLDN15, AP4E1, XKR4, TSNAX, SCPEP1, RASA4, DLG5, ZNF300, CYP3A43, FAM3C, LRFN2, OLR1, ANKRD24, CEP192, ANLN, TRIM26, BHMT, GPR141, RASSF6, ADH7, ARL6IP6, DHX35, MC4R, TOMM20, CD163, MRPS5, OR10V1, TNRC6C, OR4K13, CXXC1, MTA3, GZMK, SLC29A2, TSPYL4, LRRC3B, ADH5, FCRLB, IGFBPL1, ELP1, TBC1D2, NAPB, RNF187, POFUT3, ADRA1A, TTPA, SF3B2, TXNRD3, SGCZ, SHLD2, CLDN6, EGFR, GLP1R, NFKBIZ, TMEM62, CYP1B1, MYBPH, GOT2, OR2B3, SYNCRIP, LUZP2, ZWINT, WRN, B4GALT7, TIPRL, BMP5, FSHB, CCBE1, ZIC1, MTDH, KCNJ2, ZNF597, PANX1, SAAL1, CPOX, ABCG2, GPRC5C, OR2G3, YAP1, LGTN, SLC15A2, KCTD5, CLU, CFH, ZNF654, CRHBP, RFC3, IDUA, WNT11, KIF15, KHDRBS2, NUDT12, TSPAN33, ARID5A, CCK, PKD1L1, WFDC13, RPL26, ABCC1, ADGRE2, ATP13A4, DMRTB1, KPNA1, GNB1, TGM6, POMZP3, CRH, PDE5A, CST9L, GUCA1B, TNKS, SLC2A1, PROKR1, SLC46A2, CDC42BPA, GFRA4, TTC7B, NR3C2, JAM3, KCNK16, HNRNPA0, SH3PXD2B, NGF, BCL2A1, CD1E, CNTNAP5, BICD1, FAIM, PAX8, SPAM1, HNF1B, SENP7, SNRPB, TICAM2, PIAS3, ZNF286A, GGCT, B4GALT1, FHOD3, KIF13B, WASHC2C, ASNS, FOXO1, ZNF709, SCAPER, MBD3L1, FEM1C, ZSCAN20, MBL2, KIFC1, CAMP, KRR1, RNF139, MED13, CLEC4E, RBSN, MAP3K2, COL3A1, RBM38, P4HA1, VAPA, NPR3, CHI3L1, ADORA2A, PARP1, DNAJC7, WDFY2, AHSP, FSTL5, HARS2, OR4E2, PTTG1IP, IGHMBP2, PXYLP1, CAMSAP2, WWTR1, ADAP2, QRFPR, TFPI, FBN2, AREG, HLA-A, TEX261, RARRES1, ZNF205, B3GNT5, XIRP1, IFRD1, ZNF557, LLGL2, PDXK, SEMA4F, CRISPLD1, ENPP3, CDC42SE2, H1-10, NLRP14, FNTA, SLC4A3, EVI2A, CCRL2, LIPA, ENTPD6, PRDM13, MRGPRG, TGM7, PRLR, CHD1, CTSV, SLMAP, DR1, TLE4, CDCP1, CETN1, HDHD2, TIMP4, SULT1C2, MEGF9, PCNX3, EPHB2, RAPGEF5, LRPPRC, MOG, PKP2, BLVRA, KCNK2, UHRF2, NUAK1, PLA2G4A, ROR2, BTBD6, TEKT1, MAML3, TVP23B, ASAH1, ERMP1, MS4A7, NKX2-5, GSTA2, GDPD4, XPO6, NCAPH, ZBTB21, AIP, SYT4, ILKAP, DNAJB6, AKAP7, SLC13A1, ACBD5, MS4A8, TMEM92, ARHGAP20, DUSP1, PGR, GZMB, BMP7, RNF112, GDF10, NDUFA10, NUP42, ARMC8, SEMA3D, ZC3H6, GBP6, DGKD, TLE3, TRIM35, ADRA1D, DNMT3A, PIM1, PLEK, FRMD6, ATP2B2, BRPF3, PARD3, FOXO3, KRTAP5-9, ZNF445, TRPC6, PPP1R1A, COX8A, SERPINE2, NFYB, CPB2, HTR4, LIMS3, ANO4, CDK6, SLC7A13, ADAM29, CNTN3, PIGT, FBXO32, TBC1D21, LZTS1, CERS4, TRH, FGF14, CRTAP, CHRM3, HBA1, SLC35D1, CDS2, PDE9A, KIF5A, EPB42, TACR1, GAB1, U2AF1, IRF6, CTNND1, PFN2, AVP, H2AC21, USP18, GNG12, KCNJ13, MCCC1, SELENOP, RPL10A, ACER3, SEMA4D, PURB, SLC16A14, ZBTB17, WDR36, OR4N2, GDI2, SFI1, F5, THADA, ATP7B, STK11, DNMT3L, SGO2, UBE2D1, GPR35, OR2Z1, MAFG, HERC2, ZAP70, SLC8A1, NT5C3A, CRISP3, TIMP3, MTRR, TATDN2, UXS1, UCHL1, PER2
Column: 1471-2148-9-84-S2.xls-Sheet1-Unnamed_3
Caption: Employing these criteria to define evolutionary breakpoint intervals, a total of 5**2**  Additional file 2Summary of the evolutionary breaks for all human autosomal chromosomes. The breakpoint intervals are demarcated by the last gene from the proximal segment of conserved synteny and the first gene of the distal segment of conserved synteny. For some breaks, a duplication of the gene at the breakpoint was noted (duplicated genes). The breaks specific to the primate lineage are marked in yellow. For these primate-specific breaks, the links to copy number variants (CNV) and segmental duplications (SD) contained within the break intervals have been added. In the last column, the cancer-associated genes which flank evolutionary breaks (these genes are included within the respective segments of common synteny) and the known cancer-associated genes localized within the break intervals (see Table 5) are given  Click here for file

Genes (402): ALOX12, ATL2, KRR1, NF1, FKBP15, SMO, HBA1, QRFPR, SPO11, FMN2, NAGK, APBA2, MAK16, DUSP4, NBEA, GPNMB, LRRC32, LNPEP, TSPO2, HJV, ART5, RRS1, INSR, GPM6A, HCST, DNAJB9, SCIN, EBI3, TICAM2, SV2A, AOAH, DCLK2, NAT1, HSPA12B, FBP2, TUBGCP5, MLANA, RNF6, GCC2, PPM1B, HES6, CAPN2, TPK1, GALNT13, SELP, B2M, SETBP1, OR7C1, KANK3, MRGPRD, NOP56, TUSC3, DHX35, SLC35F5, SYT9, HINT1, MRPS10, ZNF280B, NKIRAS2, ASAH2, CCDC7, WFDC6, TMC6, TRMT10C, TARS1, CROT, LARGE1, ARHGEF10, KRTAP4-5, HRH1, ARHGAP11A, TUBA3D, OR10T2, OXER1, PYGB, ST6GAL2, MUC16, ATXN2L, CX3CR1, ACTR10, AGTR1, SOX9, ADCYAP1, SLC10A2, EPHA4, SIPA1L2, ADH5, TMEM40, USP40, PAIP2, LAPTM4B, AICDA, SUN3, RABEP1, CNTNAP3, PROKR2, ST3GAL6, TNFRSF12A, PHGDH, CUL2, NUDT13, PLEKHH2, KCNJ13, DNAJA2, TRIM39, TEAD3, TRIM7, AGGF1, PCDH15, GNG2, ADRB2, ANO4, CHI3L1, RCHY1, PROP1, KLHL6, SAMD9L, SCAF8, KLRB1, HGS, NDUFB9, IFIT5, MUC5B, TTL, RGS10, IARS1, PRNP, HK2, GFRA2, TFAM, DUSP1, NRG1, VIPR1, RAPGEF6, ZNF564, TPM4, KIF1A, MYO1D, SRRM2, CSTL1, ANKRD30A, OR13G1, OR2AE1, LANCL2, UACA, GSTA1, GPR39, XCL2, PDZD2, C1GALT1, EBNA1BP2, KCTD3, STX3, ANKRD16, ZNF514, XYLT2, ENPP1, ZZEF1, CKAP4, ZNF558, CCL13, FUT4, SCAPER, EOMES, IL2RA, WDR4, MRPS24, SMAD2, ILDR1, POLR1H, JMJD4, AQP11, SYT12, TMEM42, GUCA2B, OR10P1, GIGYF1, OSTM1, MRPL36, CD163, STC2, SIM1, HLA-F, ARHGAP25, CGA, POLR3A, TRPC6, OLAH, ZNF502, SLC41A3, TGM5, SPINT4, BPGM, LCP1, THSD1, MYO15B, GPR37, MB, GULP1, MDGA2, ZNF302, CAPN7, ZNF496, LAMP3, PTPRZ1, MEX3D, EPB41L4A, FNBP1L, CXCL8, GYPC, MC4R, CMTR1, SMARCA5, FBXL7, FBXW2, LILRB3, ANXA10, ERICH1, LRRC2, COMMD2, SNTG1, CD300A, RAB18, VPS13A, GCC1, GPX3, PANK3, GZMA, S100A9, PLXNB1, USP22, AIRE, DCTN1, AKAP1, CAB39, EHD1, DYRK3, MAD2L1, TBC1D2B, DNAH1, PRICKLE2, UMODL1, AHSG, APTX, PRPSAP2, KIF23, ALB, CD59, DAB2IP, PTK2B, CRISP1, MS4A12, MORN1, GNG12, IL6, MRPL45, STAMBP, GAL, ERN1, DSTN, PACS1, DSE, SCLY, TMEM68, PDLIM5, TSPAN4, RAB11FIP4, TXNRD1, SLC24A3, CMA1, ARID5A, PIWIL3, MSX2, LARS2, FGFRL1, CAMLG, PDXK, ITPKB, AHCYL1, GRM3, CTSG, NME8, OR1F1, COL2A1, KIF21B, UBP1, HNF4G, SLC27A6, ALDH1L2, IPMK, BHLHE22, MSRA, KDM4C, KCNH2, OR4F6, RHOU, BTG2, CFHR1, MINPP1, GABBR2, ARID4B, NEK10, SNRPB, HAS1, GASK1A, CEP78, SPDYA, PAIP1, MBD3L2, ITGB2, ELF1, OR11G2, KDM1A, IFT22, ZNF608, ZBP1, HNMT, MCPH1, TSC22D2, PACS2, UGGT1, COMMD10, TIPE3, ASB1, LOXL1, ATP13A3, SAA4, EFNA5, ADORA2B, GABARAPL1, ZFAND6, TPRA1, SYT10, ABCG2, OR4K5, NAALAD2, STMN4, PARP9, PIK3CB, BAK1, IQSEC1, HSD3B7, ABCC6, PHF3, NDC1, ATF6, CLU, SEMA5A, MKLN1, ETFA, MYO1G, TPP2, OR6X1, IL23R, FGD4, GBP6, ROBO2, SLC7A13, CCNDBP1, SNRPD3, BTG4, UBOX5, MFSD1, ARG1, RNF121, PTPRN2, VANGL1, KCNN2, ANO3, ZNF385D, RP9, YTHDC2, APCDD1, NUDT12, STXBP6, PGD, SCOC, KIRREL1, UQCRB, IQCB1, ZBTB38, LPL, MAPDA, SRPRB, CSMD2, ZFYVE16, OTOS, NOTCH3, PALM2AKAP2, FLNB, FLRT3, CD226, GADD45G, BAG1, ASB3, MRAS, CHRNB3, CDH8, ATXN7L1, TNFRSF13B, PDZK1, MRO
Column: 1471-2148-9-84-S2.xls-Sheet1-Unnamed_5

Genes (32): UBP1, CAB39, GNB1, PIM1, COX8A, HES6, RARRES1, IL6, PRLR, RNF139, SNAI2, KLF6, WRN, TPM4, STK11, DNAJB11, NAT1, CPB2, RAPGEF6, CX3CR1, SMAD2, RCHY1, FOXO3, ARHGAP20, HSPA12B, PURB, ABCC1, SHMT1, NKX2-5, KDM4C, MAD2L1, NF1
Column: 1471-2148-9-84-S2.xls-Sheet1-Unnamed_41

Genes (10): EMSY, POU2AF1, MRE11, CDK4, SP100, PRKCZ, BIRC3, MCF2L2, DDX43, TFPT
Column: 1471-2148-9-84-S2.xls-Sheet1-Unnamed_42

Genes (9): POU2AF1, MRE11, TFPT, SP100, DDX43, EMSY, MCF2L2, CDK4, BIRC3
Column: 1471-2148-9-84.nxml--Species_exhibiting_the_corresponding_evolutionary_break
Caption: cancer genes, only 13 mapped to evolutionary breakpoint intervals identified in this study (Table **5**)  Evolutionary breakpoint intervals 'co-localizing' with known cancer-associated genesPRKCZ, SKISP100MCF2L2ZRSR1, MCCDDX43C11orf30MRE11ABIRC3POU2AF1CDK4TFPT

Paper: PMC2681463
